Paper: PMC12391453
Gene lists read by software from the paper's tables and supplementary files (Rummagene). Names were converted to human gene symbols, whatever the organism studied; row order is not kept.

Column: 41598_2025_17179_MOESM5_ESM.xlsx-DE_mRNA-Unnamed_6
Genes (466): FUT4, GSTO2, CACNG1, SLC35G2, PRKAA2, ST8SIA2, ADAMTSL5, SAMD12, SLC16A5, GRAMD1C, ASB12, PPIF, PI16, MYH8, EMILIN2, CHRNA6, NUDT15, LIPE, LGR4, ST14, NPR3, HOXD4, DZANK1, PHKA1, MAFA, PTGER4, ZSCAN9, IGF1, ACSS1, ADCK1, DTX3, CLN5, NUDT16, PHKB, SPRY4, CTTNBP2, PERP, IQCK, FASN, MCF2L2, NEDD4, PRSS8, DEPP1, RFLNA, CHRNG, ADAD2, HIF3A, FADS2, LINGO1, AK1, RAB30, HVCN1, PGK1, SLC38A4, TRNP1, GHR, TMEM255A, FANCD2, CDON, PHF21B, TOP2A, LAMB3, SDC2, AOX1, HOXD8, PBDC1, TFRC, ATP6V0A4, PGBD5, FBXO6, EXPH5, ENPP4, DNAH8, SLC17A6, AVPI1, ADCY7, EPHA5, GLIS2, ARMC12, IKZF2, SLC66A3, MIIP, FIGN, MYH4, ADAM23, PRKCD, PLCD4, NIPAL2, CHAC1, SLC8A3, ADAMTS19, PER2, GAS2L1, SLC16A3, HOXD9, PHACTR1, LDHB, RFX2, POPDC2, H2AC4, GADD45B, ART3, SPATS2, FRRS1, HDAC8, CDK6, ADAMTSL4, ABCA2, MLLT3, IER3, RENBP, HEYL, AGL, GAS7, ZNF827, SCLY, CSF3, PFKFB3, TMEM220, KLF10, PKM, CBS, RASSF6, USH1C, OAS2, LACC1, C3orf18, FLYWCH1, FBP2, MTARC2, TMEM107, TENM3, CLDN10, OXNAD1, PPFIA4, TMEM141, XCR1, OSBPL3, ARL10, ART5, LGALS3BP, SIM1, HDDC2, ANKRD24, KRT80, PTER, APLN, FSD2, MASP1, SLC16A6, SLC7A5, PLCD1, ROS1, EPHX2, STXBP5L, SPATS2L, TRPM3, SEZ6L, ENOX2, AIMP2, SEMA4A, AQP3, UCP2, CFAP210, CREB5, AKR1E2, GCNT3, TBXT, CPLX1, PYROXD2, GDF5, PFKFB1, DHRS11, RDH13, FOXJ1, BCL6, ASNS, BPGM, EGLN3, REELD1, ESRRG, SLC35B4, TMEM63A, CPXM1, SUN2, REV3L, COL28A1, MYO19, ELOVL6, MOCOS, CAMKMT, ITGA11, EXTL1, BRI3BP, DLK1, HMCN2, CENPE, VPS13A, NALF2, ATF5, ASTN1, GARIN1B, EDNRB, KLHL7, RXFP2, MIGA2, ABCA1, SLC7A1, MYLIP, PNPO, HOXD1, PON3, CUBN, OCA2, DTNA, COL1A1, NR6A1, SLC4A10, ATP1A4, NPNT, CCL26, ZNF385B, MYL6B, C9, CLSPN, GRXCR2, MYH6, RIPPLY1, TKTL2, CFAP36, BDNF, SYTL3, GREB1, FOXP2, WDR64, FBXO48, GRM4, PLEKHH1, PROSER2, PFKM, ANKRD29, CRY2, BTC, AFF2, SLC26A7, KIFC1, WDR35, KLF5, SLC52A3, HOXC10, FN3K, SLC5A10, STK26, STRIP2, RHNO1, GUCY2C, EGF, IQGAP2, SNTB1, EEPD1, AVIL, PEBP4, FREM1, SLC35C1, PKN3, TRNAU1AP, THRSP, ABRA, CDHR1, SLC37A1, RNF183, HOXC9, PPP1R3B, TUBA1B, CAB39, CC2D2A, SFRP2, ZFPM2, NWD1, CCDC180, ENTPD6, TUFT1, IGSF3, ETV4, MLIP, NUDT7, MT-ND2, RAB3A, FOXRED2, KANK4, GNLY, CER1, COL1A2, LRP4, RAB32, CDH16, STAC, GPA33, ITM2A, PDE4B, BCL2, UCHL1, FGF1, ZNF786, TRIM68, NMT2, LDHA, RXRG, TRIM21, CDIN1, MGST3, DDX60, TNFRSF11B, STOX1, CES3, PCSK6, KCNE1, IGF2BP2, CD9, YAP1, CCSAP, CFAP46, UNC80, KIT, SMCO1, ASIC1, HOXC8, SGK2, ZNF385D, PDK3, RYR3, NAA20, CPEB1, GBP1, ISLR, RGL3, MUSK, TMC7, STRBP, AP1S2, STYK1, CDC25A, MYO1H, SEL1L3, PREPL, IFT56, QDPR, HUS1, L2HGDH, SH3BP5, FAM174A, CHPT1, LMO7, ALPK2, PCDHGA6, TTK, STRIT1, SPAG1, ODAD3, ZDBF2, LAMC3, NDUFC1, MAP10, DEFB1, NHERF1, PLA2G7, ZDHHC14, CARNS1, BUB1B, LRRC55, FEM1C, CNTF, NSUN3, SIM2, MED12L, TIMELESS, SLC6A2, STARD10, AIG1, WFIKKN2, MYBPH, CSE1L, GRIK4, FAM13C, KCTD8, ANO4, SOCS2, TUBB2B, FUCA1, CCDC8, SMAD7, PIP5K1B, FKBP5, TMOD4, CCNF, LYNX1, COL3A1, LOXL4, ADAMTSL2, TSLIG3A, SIX2, EYA4, TFPI2, KCNIP3, BCL2L15, DEF8, PC, PFKL, MESD, GJA5, RAB3B, SIRT6, GOT1, NR1D1, RILP, CCDC88C, CTNNBIP1, C15orf61, MPEG1, CLCA2, FGD3, SERHL2, CRLF1, EIF1AX, LYPD1, SLPI, TPD52L1, SLC7A8, PLEKHB1, COQ4, ARRDC1, TNNI3, CCDC102A, YBEY, CD4, NAPEPLD, PRSS36, SH3KBP1, PLBD1, TMEM183A, IRX3, ACOX2, KLF2, SPARC, MTMR8, KIFC3, PIK3R1, ADCY1, FMO5, MAMLD1, G0S2, GSDME, OSR2, OXTR, SBK2, RAB15, TGM5, HSD17B6, SORBS2, OPRD1, STK3, CDR2L, RPS6KA3, PI15, NT5DC2, COL5A2

Column: 41598_2025_17179_MOESM7_ESM.xlsx-Sheet1-Unnamed_13
Genes (455): CFAP210, GJA5, CENPE, COQ4, TRIM21, AIMP2, CDHR1, ITGA11, SLC52A3, PDK3, SMAD7, IGF2BP2, KIFC3, SLC38A4, PHACTR1, MLIP, C3orf18, SFRP2, PIK3R1, CCNF, CER1, POPDC2, SPARC, FOXP2, ADCY1, FBP2, TRNAU1AP, MESD, FIGN, ODAD3, WDR35, CSF3, ZFPM2, PFKFB3, PFKM, ASIC1, GARIN1B, MAMLD1, TNNI3, GADD45B, PI16, SLC7A8, ASB12, MCF2L2, TMEM255A, RHNO1, EPHX2, HSD17B6, TPD52L1, FREM1, CDH16, PBDC1, PHKB, SLC37A1, RYR3, LYPD1, FAM174A, EDNRB, PPFIA4, OXNAD1, EPHA5, MAP10, HUS1, ZNF786, PLCD4, PEBP4, CDK6, LGR4, ASTN1, LAMB3, CDC25A, DZANK1, PLCD1, KIT, ABCA1, STARD10, MYH8, GSDME, KIFC1, TRNP1, AK1, AVIL, CCDC102A, KLF10, TSLIG3A, CRLF1, TUBB2B, TUBA1B, SLC35B4, SORBS2, SLPI, NSUN3, COL5A2, RAB3A, CCSAP, LGALS3BP, CPXM1, STRIP2, EEPD1, IGF1, ENPP4, YBEY, PTGER4, SBK2, GOT1, SLC26A7, EIF1AX, ABCA2, RGL3, FBXO6, PYROXD2, MLLT3, PKN3, SERHL2, MIGA2, GPA33, PRKAA2, OPRD1, PPIF, RFX2, CAB39, TRPM3, NUDT16, AVPI1, TFRC, ROS1, SPATS2L, RASSF6, KLHL7, CD4, ZNF385B, RXRG, BPGM, CSE1L, CD9, PHKA1, UCP2, TNFRSF11B, RILP, HMCN2, FUT4, FSD2, ACSS1, FUCA1, PRSS8, ALPK2, FN3K, WDR64, MIIP, ENOX2, NIPAL2, IKZF2, PFKFB1, SLC6A2, ART5, SMCO1, CFAP36, ZSCAN9, CDON, MYO19, TFPI2, PON3, KCTD8, RAB32, FANCD2, OSBPL3, ATP6V0A4, RNF183, ADCY7, XCR1, LRRC55, PTER, OSR2, HIF3A, PI15, MED12L, OXTR, RIPPLY1, MYO1H, CTNNBIP1, BTC, PLEKHB1, PLBD1, DEFB1, RAB30, HOXC10, ST8SIA2, EXPH5, SPAG1, NALF2, TMC7, CBS, REELD1, SCLY, CPEB1, STAC, IGSF3, PRKCD, KRT80, ADAMTSL2, NPR3, PIP5K1B, GAS2L1, PER2, SIX2, DNAH8, FMO5, CDIN1, CCL26, GAS7, COL3A1, ASNS, GRIK4, MYLIP, HOXC9, SEL1L3, HOXC8, GRAMD1C, H2AC4, ATF5, FRRS1, DEF8, HDDC2, CC2D2A, GRXCR2, EMILIN2, LOXL4, PHF21B, MOCOS, ST14, PROSER2, SEMA4A, CUBN, NAPEPLD, BCL2L15, PGK1, CREB5, SIM2, GLIS2, ITM2A, GBP1, NR6A1, BRI3BP, ACOX2, NUDT15, ADAMTSL4, PLEKHH1, AIG1, FKBP5, SLC17A6, HOXD4, CCDC180, SIM1, CCDC8, DTNA, LDHB, EXTL1, GNLY, MPEG1, IQGAP2, HEYL, MTMR8, CLDN10, KANK4, SLC66A3, AQP3, GHR, PRSS36, PC, KCNIP3, SEZ6L, SLC35C1, TUFT1, ADCK1, RAB15, MTARC2, ISLR, FBXO48, DDX60, EGLN3, ABRA, RFLNA, CCDC88C, CPLX1, LYNX1, DHRS11, SOCS2, OCA2, TKTL2, UNC80, FADS2, SLC4A10, MAFA, LACC1, PLA2G7, IQCK, STK26, AFF2, CHPT1, ARL10, FOXRED2, NR1D1, SNTB1, QDPR, VPS13A, GUCY2C, MGST3, AGL, TENM3, KCNE1, RPS6KA3, GREB1, DTX3, MASP1, TMEM63A, KLF2, TMEM107, SGK2, FEM1C, SH3KBP1, TRIM68, ZDBF2, ARMC12, WFIKKN2, PREPL, MT-ND2, SDC2, L2HGDH, CAMKMT, G0S2, COL1A2, LMO7, ANO4, DEPP1, RXFP2, ENTPD6, MYL6B, SH3BP5, FOXJ1, MYH4, TTK, CTTNBP2, SIRT6, PCSK6, NAA20, C9, TIMELESS, TOP2A, NUDT7, ADAMTSL5, THRSP, SLC7A5, MUSK, GSTO2, STRIT1, CACNG1, CFAP46, MYH6, ANKRD24, NT5DC2, CHRNG, RAB3B, HOXD1, SLC16A6, ARRDC1, ESRRG, ART3, PCDHGA6, RDH13, CNTF, CLSPN, PKM, TGM5, FGF1, STXBP5L, LINGO1, SLC16A5, LDHA, CARNS1, TMEM183A, BUB1B, OAS2, HOXD9, SUN2, AOX1, HOXD8, SLC16A3, BDNF, ETV4, C15orf61, NPNT, IER3, HDAC8, YAP1, AP1S2, NEDD4, FASN, LRP4, IFT56, STK3, BCL6, ZNF827, GRM4, SLC35G2, IRX3, CRY2, CES3, TMOD4, SPRY4, PNPO, TBXT, KLF5, TMEM141, STRBP, ELOVL6, EGF, COL1A1, BCL2, FGD3, ZDHHC14, SLC5A10, USH1C, NMT2, ANKRD29, PDE4B, CLCA2, APLN, PERP, ADAM23, EYA4, CLN5, DLK1, RENBP, FLYWCH1, SLC8A3, SLC7A1, ATP1A4, GCNT3, AKR1E2, SAMD12, NWD1, NHERF1, CDR2L, SPATS2, LAMC3, SYTL3, PPP1R3B, LIPE, NDUFC1, TMEM220, PGBD5, PFKL, REV3L, HVCN1, FAM13C
